Gene lists read by software from the paper's tables and supplementary files (Rummagene). Names were converted to human gene symbols, whatever the organism studied; row order is not kept.

Genes (28): ABCA7 APOE B2M BIN1 CASS4 CD2AP CD33 CELF1 CLU CR1 DSG2 EPHA1 FERMT2 GAPDH HLA-DRB5 INPP5D LDHA MEF2C MS4A1 MS4A6A NME8 PICALM PPARG PTK2B SLC24A4 SORL1 TREM2 ZCWPW1
Column: pone.0196943.s002.xlsx-nCounter_CodeSet-nCounter_CodeSet_Design_Report_-_Probe_description_Isoform_Coverage
Caption: capture probes for twenty-five target genes and three housekeeping genes (GAPDH, B2M, and LDHA) (**S1 Table**)  Genes analyzed with NanoString.Genes analyzed using NanoString technology, including twenty-four LOAD-associated genes, PPARγ, and the housekeeping genes B2M, GAPDH, and LDHA. Gene Accession numbers and the region and sequence targeted by each probe are described.(XLSX)  Click here for additional data file

Paper: PMC5933777
